Source: Rummagene, which extracts columns of genes from supplementary tables. Genes are given as human symbols even where the study used another organism, and not in the table's order.

Genes (5): CRY1, FOXO1, FOXO3, GAPDH, PER1
Column: PHY2-9-e14660.nxml--Gene

Paper: PMC7785053
